Paper: PMC11149105
Gene lists read by software from the paper's tables and supplementary files (Rummagene). Names were converted to human gene symbols, whatever the organism studied; row order is not kept.

Column: cdr-7-13.nxml-Table_1-Targets
Genes (19): CD44 CXCR4 STAT3 DACT2 CDK2 UBR5 LDHA EGFR PDK1 BCL11A PDK4 CDT1 CDCA3 DDX5 CDK14 FBXW7 AKT3 MIX23 PLK1
